Paper: PMC5928214 (part 2 of 2)
Source: Rummagene, which extracts columns of genes from supplementary tables. Genes are given as human symbols even where the study used another organism, and not in the table's order.

Column: 41467_2018_4122_MOESM3_ESM.xlsx-e_CCDB_or_ref_Table_S3_Cell-centrosome_DB_any_evidence_from_http_centrosome_cnb_csic_es_human_centrosome_query_query_type_evidences
Caption: NTD, Supplementary Fig. 8b and Homo sapiens CEP85 cc4 (human) at a resolution of 2.**1**  Supplementary Data 1
Genes (968): PPP2CA, TPP2, CCSAP, BLTP1, EYA4, RPS27A, CEMIP, MEAF6, TSSK2, CATSPERD, PPAN, HSPA1A, KDM4A, TRPM2, KIAA0586, C9orf40, ACTR1B, HMGB4, PLK3, RAB23, USP2, ZNF766, TNPO1, HMMR, GDI2, DCTN1, CYB5D2, ARHGAP29, PIK3CA, CEP152, CAMKV, ZCCHC12, CDH3, VPS37A, SFR1, DHRS1, PIK3R1, CSPP1, CASP8, PKP4, TTC8, PAK2, HAUS8, INPP4B, AAAS, KCNJ3, BIRC6, BLOC1S6, ESPL1, VMP1, CEP72, SSX2IP, ARL3, RABEP1, TLN1, LONRF1, MAPT, CDK5RAP3, MOCOS, CALM1, URGCP, CCT4, PDCD6IP, ALMS1, VHL, BBS5, IL1RN, CDCA4, WDR35, BCKDHB, PLEKHS1, NDRG2, MAP3K11, TNFAIP3, AUNIP, MPHOSPH9, APOA4, CCDC102A, THAP7, CEP135, CABCOCO1, H3-3A, NPHP4, PLA2G3, CD82, PLK1, KIF3B, PRKD1, PML, RAB11FIP1, MCM3, PRSS8, MBD1, IL33R, RPGRIP1L, TEKT3, PACSIN1, TRIP10, BBS7, MYO5A, ARL2, CENPH, SPINK7, PCNT, SEMA7A, DCAF13, PKHD1, ODF2, TECTA, TUBG1, ID1, PNPLA7, CCL13, KIF2A, ANKRD31, TERB2, MAP2K2, CEP162, ANAPC10, CCDC60, KIF2B, SMAD1, POC1A, STK3, STXBP1, WEE2, BRSK1, SUN2, IKBKB, HSF1, TXLNA, MZT1, RABL6, NDRG1, ARHGEF10, NFU1, PNMA5, IPPK, RAB11FIP5, DIS3L, TMEM209, TMEM132C, TP53, TBX18, WDTC1, CDC25B, PTK2B, PLA2G6, ESRP2, AK5, CCT5, ZNF280D, UBQLN4, KIAA0408, HSPA8, QRSL1, POTEG, ECPAS, SUMF2, PPP1R11, PIM1, MAP4, PARP3, MAPK9, YPEL4, EXOC6, CTNND1, CENPF, TRIM38, GALNTL5, GRB2, PPP1CB, CCNB2, CDH15, TDRKH, STK24, PAK1, ANKRD26, NLRP4, RNF19A, ZNF365, BRCA2, TRH, SH2D5, UQCC6, HSCB, VANGL1, TPGS1, EPB41, ZNF76, SPATC1L, MZT2B, LATS1, POTEE, EEA1, MPDZ, LRRC45, DYNC1I1, PARP2, SACK1D, PPARA, RANGAP1, GPRC5C, AP1M1, BLTP3A, TOP6BL, LSP1, ATG4A, FBXO40, SERPINB5, PDE8B, CDC6, DYNC2I2, MAK, TNRC6B, POC1B, ENKD1, HDAC1, RPAP3, DCTN5, SMAD4, PEAR1, CEP120, DCAF6, OSGEP, CCNE1, CENPU, OAZ1, SKP1, MAPK8, TOP2A, B9D2, MAPRE2, BRMS1, GPX7, GLYAT, BRAF, FRMD4B, ASIC2, PDE4D, KCTD4, MAEA, GPS1, IGFBP4, HSD17B14, POLR3H, CCND1, KPNB1, ZFYVE26, CDC16, PARD3, APEX1, SERPINA2, DZIP1, AACS, TEK, PSEN1, TSPYL2, KNG1, POTEB, TTK, CCDC66, DPYS, YPEL2, CNTLN, PGLS, TBCEL, NME1-NME2, C2CD3, IFT20, NCAN, CLIP1, CCDC77, PAFAH1B1, SLC13A3, KPNA6, NUDT17, CCDC61, RAPGEF3, TEX26, KIF13A, CETN3, SYTL4, MAF, LATS2, CHST15, SLC7A3, TACC1, CRB3, TRPC4AP, NEK6, THG1L, CTCF, PPP1R2, MTMR11, AURKC, TSKS, CDK1, TCHP, LRRCC1, CCSER2, RHOB, CCNF, ATR, ENTR1, BMX, STX8, GADD45A, SF3B3, OGT, DCTN3, ZFAND1, TXNDC9, CHEK1, ZC3H8, CHGB, BRCA1, UMOD, NFE2L2, BCL2L1, CPA4, APPL1, PACRGL, SERINC5, ANAPC11, MAP2K1, POTEM, PXDN, CHEK2, NAGLU, KEAP1, SLMAP, TWSG1, GAL3ST4, NEDD9, ALPK1, SCYL1, BUD31, SH2D3A, KIF15, GIMAP7, UXT, GIMAP5, GKAP1, VPS37B, RTTN, SLC51B, MKS1, PSMA1, PACSIN3, DPF2, MARCKS, TRIM13, CDC26, LCK, LRRC7, EFEMP2, RAPH1, PCYT2, C10orf90, KCTD16, CCNA2, TCP1, ARL6IP6, SERPINC1, REP15, ANKAR, CCDC88B, KLHL21, EP300, TRIP11, RAB15, TBC1D9, MPLKIP, RB1, PIBF1, ARRB2, YPEL1, CSNK1E, CEP41, TMEM63C, TNIP1, TRAF5, PDPN, PPM1M, PPP4R2, HSPA1B, HSPA2, ADAMTS9, NEDD1, SCN1A, SPICE1, MYH15, BNC1, BBS4, CUL1, BRMS1L, KPNA2, CMYA5, CAPRIN2, NHLRC1, EWSR1, PSMD3, YWHAE, HAUS7, MAP7D3, TCL1A, TRIM2, SORBS1, FBXL7, PPP1CC, UNC5CL, ANXA11, ANAPC1, RPP25, PRKACB, DYDC1, LCA5, ANTXR1, DMGDH, SAC3D1, ZFP92, CEP68, FAM241B, BCO1, PPP2R3C, MTCL3, KIAA0753, RASSF1, KATNA1, TSC1, VASH1, MEIOB, NUP62, BARD1, CEP290, NEUROD4, CEP70, EMILIN1, TSSK1B, SKA1, CTBP1, KIF23, XPNPEP1, MDH1, AVEN, CLEC17A, SLC31A1, SLC6A4, AKT1, RBM39, NAE1, DCTN2, SRGN, UNC119, CTAG2, BTBD8, NEK2, MAPK3, HNF4G, HAUS3, DCTN6, CCNE2, CEP43, RAB8A, CYB5B, SETD3, ARL2BP, HASPIN, CEP85L, G6PD, CEP164, PRDM15, NOL6, KIF14, PIK3R3, PLBD2, NPM1, ZFP90, PLCB1, OGG1, DCX, TREX2, GLS2, KNTC1, DNAH9, CSNK2A3, PDCL, CEP97, FAM110A, PRKACA, GRB10, EXOC7, ACTR1A, CEP89, RPGRIP1, CEP131, FAM161A, PLEKHH1, NDE1, IL6, CCNA1, MAPK10, CSNK2A1, PKD2, RAB3GAP1, POTEC, CALM3, CEP57L1, COP1, CRYAB, NGLY1, PDE7A, AGPAT2, CKAP2, CDC45, FBXW5, GSK3A, CLDND1, POC5, SERPINB6, RAP1GAP2, CALM2, KRT18, NEK1, CEP250, TTLL5, PTAR1, CEP78, HYLS1, TCEA2, RAB3IP, NME2, TAPT1, PXN, TEX12, NCAPG, LNX1, TOPBP1, PRKAR2B, PRKCQ, MAPK1, CTNNB1, TUBGCP5, NOG, PTPN13, SASS6, PPP2CB, PTK2, FKBP11, PNP, MTRFR, SNCG, APOL6, RMDN1, LDLRAP1, KLHL14, FAM110C, CHAF1B, ARHGAP40, AATF, STARD9, DZIP1L, PSMB4, B9D1, SPAST, BBOF1, NDN, TACC2, AHI1, PSEN2, AURKA, ALS2, FITM1, EPM2A, CDC20, CUEDC1, NAV1, TUFT1, HBEGF, IL17RB, IFT81, HTT, CEP128, THAP6, DYNC2I1, TAS1R1, NLRP6, APC, POTEH, DDHD2, CKAP5, TUBD1, IFT74, CDC27, CDK5RAP2, PRKD3, BBC3, CEP63, BCAR3, DYNC1LI1, CEP85, MKKS, HAP1, FBF1, HAUS1, ZNRD2, NUMA1, HGF, DISC1, TYSND1, TUBGCP6, RGCC, OTUD5, CEP57, CASP3, CFI, MAP6, CDK11B, PPP4C, DYNC1LI2, YPEL5, CSNK2A2, POTED, AURKB, PPP1CA, YWHAB, TOM1, RPGR, KIF11, ALDOB, OFD1, ANAPC2, ALOX12B, CCDC15, SAXO6, PAG1, BAALC, NME7, UQCRH, RUVBL2, CYSRT1, DYNLRB2, TTC19, HAUS2, CCDC57, CENPE, OLA1, NRAP, NAA11, NBEA, MAPRE1, CDK2, CNTN2, SOCS1, NUDT5, PSMD2, RNF103, IRAK1BP1, DENND3, PARP1, INPP1, CCDC14, SCLT1, ANAPC4, BICD2, TBC1D31, CEP350, DDX11, GPSM2, PRKCB, PARG, MACROH2A1, NDEL1, MAP1B, DYNLL2, LONP1, EXOC3, PROM1, CDC42BPG, TUBE1, MAP1A, SHD, TBCCD1, USP37, ANAPC13, CHUK, MZT2A, SNAP91, MED20, PROCR, XPO7, ZNF267, SLAIN2, ZW10, CDK11A, RAN, ROCK2, BTN3A3, SLAIN1, SLC6A19, CNTROB, DNAL4, HSP90AA1, CEP170, ENO2, PAPOLG, BLOC1S2, SLF1, CHPF, MCPH1, IFFO2, RIOK3, MAD1L1, FOXJ1, MAD2L1, NIT2, LZTS1, TRAPPC14, RPIA, PSMD1, CHMP1A, NUF2, H3-3B, WDR83, CHSY1, GGT6, TMEM67, MID2, CHMP3, ODF2L, KIF20B, PTP4A1, TTI2, RSPO2, CEP104, MAP4K3, SYK, PPY, SBDS, CLIC4, AHSP, ENGASE, PRKAR2A, LIPT2, TTLL10, DNAAF1, CALCR, BICDL1, PLK4, DYNC1H1, DCTN4, CDKN1A, MMP14, USF3, DYNLRB1, CDC14A, AKAP9, TFAP2A, SLC36A1, COLEC10, CLMB, DLGAP5, IPO5, MRPL47, GINS4, SMC3, JTB, CSNK1A1, PPP1R12A, CPAP, TUBGCP4, CRACR2B, MICALL1, MAPK14, SCNN1B, STK38L, PSKH1, HOOK3, CEP55, FTCD, KIFAP3, INVS, CRABP1, MASTL, CSNK1D, CCT8, MARK1, SMAD7, DCAF12, MYO6, HIPK1, CEP83, NUP85, ACADS, RIC8B, BBS1, RITA1, MTUS2, TUBGCP2, RANBP9, PODXL, ATG5, CEP112, CEP20, AJUBA, PRKD2, ZRANB3, HUNK, EIPR1, TACC3, TUBG2, SPAG8, CLASP1, CEP295, PPP1R42, CRISP1, TNKS, STAT3, BICD1, SOS1, FLII, DNAL1, AKAP7, NME1, RAB11FIP3, PRC1, CCHCR1, ORC2, CCP110, MYCBP, FEZ1, CEP192, CNTRL, VAV3, GSTM2, PPP4R1, RAB11FIP4, FRMD5, HARBI1, WRAP73, S100B, YWHAQ, LGI2, EDRF1, HAUS4, PLEKHA7, HIPK2, MIS12, MOS, KIFC1, PAN3, CIART, FAM110B, ACTR10, PCDHB15, WDR37, FRMD8, RSRC2, NHERF1, PSME2, TGFB3, RUVBL1, NINL, TCHH, ZNF274, SLC8A3, ZNF701, PRKN, TTLL4, PDE4DIP, POTEF, XPO1, PKN1, PLCG1, PXK, PRICKLE3, STIL, STK32A, PRKCE, SSNA1, CAMK2G, PLCD3, NAF1, IFT80, PSME1, GOLGA3, SPDYA, CDH23, CETN1, UQCRHL, CCDC34, MDM2, TMED5, CDKL2, ANAPC7, CROCC, MIIP, FLOT1, TSPYL5, GP1BA, KNSTRN, PSMC1, CEP19, GPR62, CCNB1, CLEC11A, DENND10, DAPK3, PSRC1, CAPS2, ERCC6L, SPATC1, ZNF112, RENBP, PCDH19, KIF3A, MCRS1, MYOG, KIFC3, LCOR, RGS14, FBXW11, KATNB1, YIF1A, TSEN2, TRNT1, CKAP2L, CATSPER4, TNKS2, SDCCAG8, METAP1, ZNF366, DNAJC8, PGD, PLK2, TSPYL6, GIT1, TUBGCP3, KCNK10, PKD2L1, PCDHGA1, CEP76, CNTNAP2, HAUS6, CEP44, CD300E, SAV1, DAPK1, KRTAP27-1, MIB1, WASF1, SLC35A5, DYNLL1, GSK3B, GPR132, CETN2, CSK, INCENP, PCM1, SIRT2, ZDHHC24, KIAA0319, UBASH3B, KXD1, IQCB1, ALPK3, SIGLEC6

Column: 41467_2018_4122_MOESM3_ESM.xlsx-e_CCDB_or_ref_Table_S3_Cell-Unnamed_1
Caption: NTD, Supplementary Fig. 8b and Homo sapiens CEP85 cc4 (human) at a resolution of 2.**1**  Supplementary Data 1
Genes (744): SPTAN1, CCL13, PRKN, RUVBL1, CNOT1, MACROH2A1, GLIS2, TOX4, CTNNB1, WHRN, RSPH4A, NEK1, SLC47A2, ATP6V1B1, HSP90AA1, INTU, USP19, CFAP52, MLF1, TUBA1C, LCLAT1, DNAAF5, IFT43, DVL1, MBD1, USH1C, NOTCH4, CNOT3, TXNDC9, SLC25A15, PSMD2, CRB3, DNAH11, CES1, GLI3, DNAI4, ACADSB, SPAG16, CAD, RPS7, HSPD1, IQCH, DBT, CCP110, NDUFA10, IFT88, RACK1, TMED7, CDK1, DNAJC12, NUP62, IFT57, DRD1, PSMD1, CEP135, LCP1, PHB1, GNAL, SARS2, SPA17, TOPORS, ENKD1, ANK3, HSPA9, ZNF423, CLDN2, ECHS1, CFAP206, RPGRIP1L, RPGR, CP, SKP1, SCLT1, CFAP251, PORCN, KIF3A, EEF1B2, NUP107, TSC1, ASRGL1, EFCAB10, SNAP25, STOML3, TTF2, ARL6, OCRL, TRIP11, TMEM237, UBA52, RANGAP1, TULP3, ABCG2, WDR1, TACC2, IFT140, DPH2, B9D1, TUBGCP2, PPP1CC, DNAH6, GCDH, ATP2A3, ODAD3, SLCO4C1, FBF1, UQCRC2, LZTS1, RANBP1, TCTN2, ANLN, MORN2, ROPN1L, LRRC23, NUF2, IFT54, ALMS1, USH2A, RABL2A, LRGUK, SMPD2, ARL3, TRAPPC3, IFT25, GPD2, PSMA6, NOTO, SLC27A2, DNAH9, ERP44, CDC5L, NME7, LRRK1, DRC12, DRC1, EXOC6, DRC2, TUBB3, GLG1, TBC1D30, TMEM177, CKAP5, TMT1A, PTCH1, ENDOU, CLGN, TNPO1, BBS4, PCM1, NME5, DNAH1, INVS, CDH23, WDR19, ADCY8, SPATA6, ALDH1A1, CCDC18, CFAP418, HTT, TEKT5, BLOC1S2, VAPB, HSD17B12, PARG, PRKD2, SLC12A8, BARD1, ATP5F1A, MKS1, BKGD, SAXO6, PPP1CA, SLC2A13, DNAAF19, SLC12A2, ADGRV1, CCT3, DRC3, TTK, CAPSL, IFT122, IFT80, B4GALNT2, MAPRE2, CEP250, ARIH2, CFAP77, CDK11A, PARD3, GLUL, MKKS, TOGARAM1, CNGA2, NPHP3, TUBGCP5, TF, MYO7A, TUBB2A, MAPK15, CEP41, CFAP96, NUP85, BBS5, PTPDC1, CCDC39, RABL2B, CFAP161, STIL, TTLL9, GUK1, PARP2, ZFP36L1, TCTN3, DYDC1, DNAL1, BBS7, TMEM216, GSN, TMEM231, SYNE1, SLC25A3, RSPH14, BIRC5, TUBA1A, AK5, CFAP263, WDPCP, ANXA11, PROM1, SELENBP1, DNAAF1, SPEF2, CCDC146, SHH, CPAP, BBS12, CFAP299, CEP104, SDCCAG8, KIF23, PPP4C, LRRC34, NUDT19, APMAP, DYNLT2B, TULP1, DPYSL2, RFC4, CFAP410, RSPH1, ETFA, AFG3L2, STK36, MAK, KIF17, KIF19, SPATA17, UGDH, WHR1, CHD4, ERICH3, SLC75A1, MCHR1, CEP131, RPS13, SPATC1, CYP2F1, RAB18, TMX2, RRAS, TEKT2, CUL2, NDUFS1, KIF24, USP14, MAPRE1, KIF2A, ELAPOR1, TMEM67, TUBA4A, ODAD2, PDIA3, RUSF1, FUZ, DYDC2, MED29, IMMT, DCDC2, LRP2, TEX9, ALCAM, HACD3, ACTR1A, ASAP1, DNAI7, CUL1, CLIC6, PRIM2, MRPL4, AHI1, G6PD, FEZ1, RPS19, UBC, CD55, TSPAN8, PARD6A, IFT70A, CHD7, B9D2, TRANK1, RIIAD1, NAPG, TCF7L2, MPC2, ACAT1, PPIL6, FAAH, TPPP2, PDHB, GLI1, TSFM, DMAC2L, GSK3B, ATXN10, UBA1, DNAI2, DRC7, SUSD2, GOLGA5, TBCE, IQUB, NEK4, CEP97, QRSL1, TBC1D31, MYCBP, DFFB, CCDC40, MCRS1, HOMER2, USP25, ODAD1, AK1, INPP5E, FOXJ1, PLK1, MED31, FAM161A, CYB5D1, NUP37, SPAG17, CHD5, POC1A, EXOC4, CCDC63, SEC63, NUP98, RTN4, SPAG6, CPD, CEP164, EBNA1BP2, BBS2, CEP78, RFX3, CFAP61, PTPRR, RSPH9, CTNND1, RAB23, LIN54, PDZD7, TBC1D7, TUBE1, MYO6, SCCPDH, ENKUR, NPHP1, CRNKL1, LZIC, SPATA4, PPP4R4, TUBGCP6, RPS14, NT5C2, TTC21B, CPLANE1, PRSS16, RILPL2, DRC9, GNB1L, RAB11A, CFAP100, BPIFA1, LRRC20, CFAP74, DYNLT1, TEKT3, UQCRFS1, FA2H, PSMC2, CEP63, TM9SF3, HAP1, DARS1, MITD1, PPM1L, KIF27, AK8, CCT5, MYCBP2, TRAPPC9, FOXP1, RPL27, SNX10, STPG2, PKD2, PGD, CDK20, LMAN1, CNGA4, CBY1, ANPEP, USH1G, SPEF1, DNAH5, SNRNP200, KIF7, ERGIC1, SEPTIN6, BBS1, TIRAP, PSKH1, DRD2, CCDC28B, NUTF2, CIMAP1A, IFT38, CC2D2A, ASPH, DRC5, TUBB2B, PYCR3, AQP5, GET1, POC5, PNKP, ORC1, TMEM17, CCDC61, ATG12, DPCD, CSNK2A1, TTC29, MAD2L1, DNAI3, CCDC180, C2CD3, ZMYND12, DYNC2I1, CFAP65, EFHC1, DNAAF6, IFT22, CBS, CFAP44, HSPA8, PKD1L1, CFAP45, C7orf57, CAPZB, MAL, EXOC6B, RP1, GOSR2, CROCC, PCARE, KIF9, RAB21, GGT7, LRRC59, STK38L, DISC1, TRAPPC10, KARS1, TMEM138, PLCE1, PPP1R9A, DNAH10, ABCA13, MAPKAPK5, MYO15A, SUCLG1, KIFAP3, STIP1, MECR, PMPCA, PRDX3, XPNPEP3, EXOC5, PDE4B, CSNK2A2, SRSF7, CFAP47, LZTFL1, DCTN1, ARL13B, CABCOCO1, DCXR, CEP89, DNAAF4, PNPLA4, CFAP69, NRXN1, SSTR3, SEC22B, NINL, HSD17B4, GLI2, IFT46, KATNAL2, RRP12, CNRIP1, MOGS, EMC3, ATP6V0D1, MNS1, LAP3, SPTLC1, GOLGA2, AK7, PHYHD1, CFAP57, ACADM, GMPPB, CHD6, GPR161, CLPX, CTSZ, DNALI1, DNAAF11, RAB8A, DYNC2LI1, HTR6, WDR3, HNF1B, CEP290, SUFU, ERICH5, SLC6A4, HADH, POMK, BBS9, RSPH3, RUVBL2, CCDC181, DNAAF3, PAXIP1, CFAP70, HYLS1, NDC80, POR, RACGAP1, HSP90B1, EEF2, PIGK, DRC11, CSE1L, CNGB1, KIF3C, USP21, DRD5, SYNE2, KIF11, C1orf53, PDE6D, NPHP4, PACRG, SGPL1, IFT81, SLC25A10, VDAC3, UGP2, FTSJ3, RPL35, RAB17, IFT27, HYDIN, RARS1, TMEM43, SCYL1, DRC8, YWHAE, PAM, KRI1, DYNC2H1, CRYAB, NIN, TUBGCP3, ANKRD42, NUP93, IFT52, CD36, OFD1, PTGES3, FLNA, PTPRQ, CISD3, MYEF2, KIF3B, ORC2, NME8, NUDC, ATR, HADHA, CFAP58, U2SURP, ANTXR1, EVC, CCDC68, SSNA1, ASPM, IFT74, TTC12, IFT172, LPP, RPGRIP1, GPX4, CFAP119, PCDH15, ACOT9, RAB1B, DPY30, CEP83, MORN3, NEK2, APEX1, TCF4, RPL10A, RAN, COMTD1, RP2, TRIM32, PAFAH1B1, RTTN, DNAAF2, PKD1, NUP214, NEK8, NUP35, EVC2, VCL, SPATA7, ASNS, CLRN1, FAM81B, ADH5, DNAH2, TRIT1, AMT, TEKT4, AK2, LCA5, FAHD1, ECPAS, RER1, LRRC72, MMAB, ODF2, EPHX1, OSCP1, TTC8, ALPK3, CEP20, IFT20, RPL12, TTLL6, VPS35, STX3, WDR35, RPS9, RAB11FIP3, SMO, ULK4, CYP4B1, BBS10, MRTFA, P4HB, CFAP126, SPMIP6, VHL, XPO1, DLEC1, TUBB4B, CRYL1, POLR3B, SMC3, MORN5, WDR48, PIBF1, TTBK2, RAB3IP, CFAP20, SMOX, CEP72, ARF4, MLEC, SERPINA2, PKHD1, SPTBN5, TEKT1, DNAI1, ADCY3, CFAP43, CCT2, SASS6, TBX1, NGFR, TTLL3, IQCB1, FMO5, RILPL1, EXOC3, VMO1, TUBGCP4, GSTP1, EIF2S1, DYNC1H1, BBOF1, TCTN1, NEK9, CFAP91, KPNB1, TXNL1, NASP, HPD, EFHB, SEPTIN7, JADE1, DRC4, HSPA5, NHERF1, IFT56

Column: 41467_2018_4122_MOESM3_ESM.xlsx-e_CCDB_or_ref_Table_S3_Cell-Unnamed_2
Caption: NTD, Supplementary Fig. 8b and Homo sapiens CEP85 cc4 (human) at a resolution of 2.**1**  Supplementary Data 1
Genes (1532): PDE8B, VHL, CEP128, CETN3, OGT, PRIM2, UNC5CL, IFT54, FLII, TRAPPC14, STK24, SPAG17, U2SURP, POC5, KIAA0753, ID1, CTNND1, PRDX3, HAUS1, RPL12, HSF1, CDK5RAP2, KCTD16, CDC42BPG, LZTS1, ARL6, EEA1, PLEKHH1, ALPK1, ACTR10, SCN1A, DCXR, SASS6, PARG, RMDN1, CDH15, KNSTRN, MAD1L1, BCKDHB, PACSIN3, TUBGCP5, NME5, TEKT2, CHEK1, DNAL4, DPF2, SMAD1, KIAA0586, TUBB2A, BBS10, PCDH19, CLIC6, SMPD2, RAB11FIP1, DYNLL1, DVL1, DNAL1, TBCE, PRKCB, CDK20, CCDC40, CCNA1, TAS1R1, TUFT1, MMAB, CIART, FOXJ1, TUBB2B, SLCO4C1, CNTRL, PDCL, KATNAL2, BIRC6, DDHD2, BRAF, POR, LRRC72, H3-3A, CC2D2A, KRTAP27-1, VDAC3, NUP107, CTBP1, STPG2, UQCRH, CHMP1A, CCDC18, PDE4DIP, ZFP92, KIF3B, ADCY8, TCP1, CNTNAP2, ALDH1A1, BBS12, PSMA6, PIK3CA, PAG1, COLEC10, ODAD3, TGFB3, HOOK3, RPS27A, DAPK3, CFAP43, SPAST, CKAP5, SNRNP200, CYB5D2, TEX26, PRSS8, NUP98, MMP14, DYNC2I1, SMO, CSE1L, TXLNA, UBASH3B, SAC3D1, RAB15, ODAD2, MPC2, TYSND1, SELENBP1, NHERF1, NAPG, WHR1, SMOX, SCNN1B, CEP192, SPAG16, NDE1, GPRC5C, BTBD8, MEAF6, SLF1, RANGAP1, TSPYL5, CEP43, ERGIC1, IFT22, GPD2, RP1, PKD1, STX8, SLC75A1, GLYAT, SPAG8, DYNLRB2, CENPF, ATG5, HTT, TMEM132C, PNPLA4, ANKRD42, PTPN13, SLC25A15, CRACR2B, DRC9, PACRGL, RTN4, KIF2A, CEP19, CAPS2, TACC3, ACAT1, TP53, ROCK2, CEP131, PRKCE, STX3, PAPOLG, POC1A, MRTFA, PARP3, SORBS1, COP1, ZMYND12, WRAP73, BBS7, RARS1, TUBGCP2, GSN, UGP2, TUBB4B, PKHD1, TUBE1, ZNF365, RSPH1, DYNC2LI1, KIF7, MNS1, TACC1, TOM1, OGG1, TBX1, CTSZ, DCAF6, PPP1CB, NDC80, NUP214, CEP70, SLC7A3, KIFC3, SCCPDH, ADAMTS9, SLC8A3, CRISP1, CSNK2A3, SYNE2, LCLAT1, GAL3ST4, CSNK1D, AFG3L2, CCDC181, RFX3, PPP1R42, MTCL3, KRI1, PARP2, EDRF1, SLC51B, CRNKL1, DNAAF19, CHSY1, GSK3A, EWSR1, PSMD1, MAP3K11, PPM1M, RPL35, XPO7, PLA2G6, KIAA0319, CSK, RNF19A, CTNNB1, CDKN1A, BBS2, SLC35A5, NME8, DCTN2, VASH1, ZNF701, IFT74, GADD45A, PTPRR, EXOC6B, LSP1, USH1C, ATXN10, STARD9, WDTC1, JTB, ZNF267, SERPINB5, LRRC45, ZNRD2, C10orf90, PPP4R1, LCOR, VMP1, GSTM2, TSEN2, ESPL1, AAAS, TMEM67, BAALC, PKD2, MAK, TSSK2, KIF15, URGCP, PLCD3, RSPH4A, CNOT1, ATP5F1A, AGPAT2, IFT122, SPATC1, UMOD, PEAR1, PDCD6IP, LRRC7, VAV3, PTPDC1, CHD7, TMEM237, EFEMP2, ASPH, RSPH9, SLC27A2, ELAPOR1, TSKS, ODF2, CCHCR1, BTN3A3, MPHOSPH9, DNAJC12, GPR132, RPS9, GOLGA5, DYNC2H1, ALMS1, DCTN5, DLEC1, RACGAP1, ACOT9, CSNK2A1, PSMC2, PROM1, PPP4R4, TMEM177, TEK, MOCOS, CEP162, CLIP1, TBC1D31, CFAP91, TCF7L2, TCTN1, ZNF366, DFFB, MAPK8, MEIOB, UQCC6, GLI2, ATG4A, ENDOU, AK5, NUDT5, TNFAIP3, SNCG, CDC6, CYP2F1, CHMP3, CABCOCO1, CLMB, FAAH, AACS, PACRG, SMC3, MZT2A, CPD, RPAP3, MAP2K1, CAMKV, ODF2L, PRKN, HAUS8, UQCRC2, NPHP4, LAP3, YPEL1, TBX18, THG1L, DNAAF11, TEKT3, CFAP263, BBC3, KCTD4, BLTP1, GGT7, LATS2, LONP1, DNAH11, SPEF1, DRD1, CLPX, LRGUK, PARD3, TOPORS, CNRIP1, DNAI3, CALCR, PPP1R9A, KDM4A, TUBG2, TTLL10, UGDH, USP21, FAM161A, LRRC59, AURKB, RAB3GAP1, PNKP, CCDC60, DYNLT1, KIF2B, TEX12, DPY30, AK8, PPM1L, EXOC4, ANAPC7, RPGR, LRRCC1, RUSF1, CEP41, DCAF12, SPATC1L, ASIC2, WEE2, MACROH2A1, TRIP10, MAP1A, CTCF, YPEL4, DCTN1, TMT1A, AVEN, MAPRE1, ANKRD31, TBCCD1, EVC2, ATR, ZC3H8, FBF1, GUK1, INPP5E, NME1-NME2, SERPINB6, NDUFA10, PKN1, PPP1CC, LZTFL1, CDKL2, AHI1, TTI2, AQP5, CYSRT1, NEUROD4, ERCC6L, TTLL3, PCARE, SLC12A2, KNTC1, EFHC1, NRXN1, GIMAP7, CES1, RANBP9, CEP104, TOPBP1, EPHX1, TBC1D9, XPO1, HASPIN, POTEC, RIOK3, CFAP58, CCT8, AMT, NASP, UBA52, KPNA2, XPNPEP1, AK1, RENBP, CEP89, PDE7A, MED31, STK36, CCNB1, DNAAF4, VMO1, PTK2, MAEA, PDE4B, DIS3L, RAPGEF3, CCDC66, GNB1L, CCDC28B, ANTXR1, YWHAE, CEP112, LCP1, TTC29, RNF103, CFAP70, CTAG2, NEK9, DLGAP5, BNC1, CCDC88B, CLIC4, NUP85, AHSP, RILPL2, DRD2, FBXL7, SPTLC1, MZT2B, RPP25, INVS, CYB5D1, PPP4R2, PLK4, RABEP1, CAMK2G, RPGRIP1, MAP4, VPS35, EPM2A, YPEL5, TRNT1, KIFAP3, CDC20, PPP2CA, CEP164, TRAPPC10, TMEM209, CHD4, CHPF, NBEA, GLG1, TUBA4A, CKAP2L, FAM110A, AJUBA, WHRN, POTEF, KIF9, CD300E, CNTN2, PTGES3, ADCY3, TCHH, EPB41, APOL6, CEP57L1, DYNC1LI1, ZFAND1, HSPA8, RB1, ASRGL1, CEP78, SSNA1, TUBA1A, TCEA2, SPATA7, EXOC5, CISD3, BBS5, ATP6V0D1, TPGS1, MTUS2, MAPK10, GLUL, BCL2L1, MAL, SYK, MAP7D3, CCT3, CHGB, RSPO2, METAP1, LCA5, CDC45, SLC12A8, INPP4B, ARIH2, EIPR1, SUFU, LIPT2, ACTR1B, DCX, CFAP161, AP1M1, B4GALNT2, TNKS, SIRT2, NOTCH4, NUDT17, MICALL1, CFAP100, TRIM2, IPO5, GLI1, GGT6, RSPH14, CENPE, ENKUR, HUNK, PLK3, TIRAP, NLRP4, PKP4, IRAK1BP1, RPS14, SF3B3, OSGEP, APPL1, SLC47A2, AATF, TERB2, NGFR, PACSIN1, CFAP61, CDC5L, INPP1, STXBP1, UQCRFS1, MORN2, KLHL21, MAF, CSPP1, SUN2, BICD1, PRKD1, TEKT5, BIRC5, FTSJ3, KIF3A, MAP6, NFE2L2, NDN, TOX4, ADGRV1, HSPA1B, CNGA4, CCSAP, MIS12, MCPH1, ANPEP, IL33R, PRKACB, G6PD, TNKS2, LRP2, GKAP1, ANK3, SPEF2, TM9SF3, CFAP52, TMEM231, PPP4C, PLBD2, KIAA0408, PTAR1, MZT1, HAUS6, SLC25A3, WDR83, POC1B, CCNB2, TMED5, GLI3, DRC5, NUDT19, FBXW5, PPARA, EXOC7, MRPL4, RABL2B, SLC25A10, DRC11, NINL, UBA1, MPDZ, SERPINC1, CEP63, SEMA7A, DRC12, LCK, USP37, CEP44, RIC8B, PXN, CRABP1, PARD6A, GALNTL5, ANAPC13, MID2, CDC27, GPX7, PML, MCM3, CDH3, NEK8, UNC119, DRD5, BUD31, CFAP65, BRMS1L, DARS1, AKAP7, NOL6, ROPN1L, AKAP9, DNAI1, HSPA1A, NOTO, ARHGAP29, CALM2, PIBF1, PCM1, GSTP1, CPA4, HGF, ATP2A3, DNAH1, CEP295, YPEL2, C7orf57, USH2A, MAP4K3, PSEN2, IFT25, SLC36A1, FUZ, CDC26, BBS1, CAPSL, POTEB, KRT18, ZFYVE26, CEP83, HIPK2, CLDN2, TF, CCDC180, EXOC6, FBXO40, DENND3, PODXL, MAPKAPK5, CSNK1E, TFAP2A, EP300, IFT20, JADE1, PDPN, PAK2, MAP2K2, BARD1, NAF1, KXD1, POMK, SLC6A19, PLEKHA7, SHH, SUCLG1, LGI2, MCRS1, HYLS1, ARL2BP, SNAP91, MYO5A, CLEC17A, CHEK2, RUVBL2, H3-3B, AURKC, RGS14, BPIFA1, MYOG, IFT38, ANAPC2, TRIM13, CDC16, TMEM216, CDC25B, GRB2, CCNE1, CDK2, MOS, CDC14A, SPDYA, IMMT, SCLT1, ARF4, CSNK1A1, VANGL1, CFAP57, IGFBP4, CCNF, HADHA, TCHP, ANKAR, PNP, CCL13, HPD, DNAAF2, PTP4A1, TTLL5, SPATA17, CAPRIN2, SPA17, MAD2L1, GLS2, CENPU, TNRC6B, LDLRAP1, FOXP1, CAD, CFAP45, MAP1B, MECR, TRAPPC9, CCDC61, NHLRC1, CEP290, NFU1, NPHP3, PLCE1, CDH23, POLR3B, NUF2, TRIM38, PPP2CB, HARBI1, CEP85L, NUP62, EEF2, TOGARAM1, TRPC4AP, YWHAQ, POTEG, SEPTIN6, SLAIN2, ZFP90, DCTN4, ALPK3, PNPLA7, PMPCA, SPTAN1, MAPK3, TPP2, ACADS, IFFO2, IKBKB, DRC4, PRSS16, CRYAB, OAZ1, ZNF112, ARL6IP6, FAM241B, GSK3B, TPPP2, DCTN6, TTK, CHAF1B, NAV1, IL6, MYO7A, PLA2G3, TCF4, CLEC11A, BRSK1, DYDC2, NPHP1, KNG1, PSMB4, EMC3, TSFM, MAPK9, DHRS1, SH2D3A, GPS1, MARK1, TRIM32, KIF3C, NAA11, ECPAS, LRRC23, PCYT2, ASNS, NGLY1, RABL2A, RHOB, RAB11A, MKKS, CP, HADH, HSPA5, YIF1A, AURKA, ERICH3, CFAP410, TMED7, PSMD3, CPAP, MCHR1, TCTN2, PRICKLE3, TUBG1, NAE1, PAN3, RER1, PNMA5, BICD2, TRPM2, NLRP6, RP2, NEDD1, PIK3R3, GINS4, DYNC2I2, LPP, RPS19, ZCCHC12, KATNA1, TRIT1, CCT5, LONRF1, DYNC1H1, MRPL47, SACK1D, GMPPB, KIF20B, NME2, SMAD7, KIF14, IQCB1, APEX1, TRIP11, WDR35, PSMD2, DISC1, CBY1, HOMER2, RAB21, RFC4, ETFA, RAB3IP, PAXIP1, NEK6, HNF1B, CDK1, CETN2, RPS13, GNAL, BBS9, DRC3, C1orf53, WDR48, PLCG1, DYNC1I1, AUNIP, DBT, NUTF2, CCNA2, TSC1, NEK1, SERINC5, GLIS2, BLOC1S2, KARS1, IFT80, KCNK10, SLAIN1, TLN1, ZNF766, CALM1, APOA4, RAN, PSME2, TRAPPC3, DNAAF6, NRAP, HAUS7, SIGLEC6, CBS, TTLL9, NDEL1, ZFP36L1, HAUS4, IL17RB, CCDC102A, NUP37, TTC21B, RIIAD1, BRCA1, SUMF2, NCAPG, MOGS, KATNB1, GOSR2, PHB1, TMEM17, TTC12, SSX2IP, DNALI1, NME1, ERP44, PRKACA, PTCH1, CYP4B1, PPP1CA, TSPYL2, NUMA1, HSCB, TAPT1, ACADM, SKA1, IFT172, ORC2, TUBGCP6, MARCKS, BBOF1, PLK1, RGCC, KIF23, DNAH5, CFAP69, ALS2, RTTN, CEP20, EEF1B2, KLHL14, TTC19, PRKAR2B, SGPL1, ANXA11, DDX11, CDCA4, SSTR3, DYDC1, PCDHB15, MED20, CNGB1, CNTROB, NUP93, KIFC1, S100B, RAB11FIP3, RRAS, RAB23, BKGD, DRC7, MORN5, HSPA2, BCO1, ANAPC10, PSME1, TMEM43, ALDOB, OSCP1, NEDD9, ZNF423, DRC8, THAP6, TTLL6, BBS4, GPR62, USH1G, MYO6, HSD17B12, IQCH, CCDC63, SRSF7, MTMR11, ATG12, APMAP, CFI, TTF2, PSEN1, GDI2, ATP6V1B1, DENND10, CFAP251, DNAH6, AK2, HAUS2, UQCRHL, CEP68, TRH, NUP35, SPATA6, REP15, PSRC1, FITM1, SRGN, SARS2, RSRC2, CD82, CCT2, FLOT1, HAUS3, CCP110, CEP57, RAB11FIP5, RILPL1, PDE4D, CCDC77, KCNJ3, NUDC, HSD17B14, RAB18, CMYA5, CPLANE1, USP2, ZW10, FEZ1, FBXW11, MIIP, MAPK1, STIP1, GIMAP5, ULK4, BCAR3, SPMIP6, FKBP11, MYEF2, CEP135, PCDHGA1, NEK2, STK38L, YWHAB, CHUK, HTR6, ANAPC1, ARRB2, IFT57, ORC1, WDR37, WDR3, NT5C2, CCND1, PIK3R1, HMGB4, PDE6D, FAM110C, CATSPER4, CRYL1, VPS37B, SFR1, TECTA, CATSPERD, TRAF5, FLNA, DZIP1, GCDH, DCDC2, CEP76, PLCB1, RPL10A, ODAD1, KIF27, COMTD1, DAPK1, ENO2, ALOX12B, SPINK7, DRC1, SEC22B, TUBGCP4, KEAP1, LIN54, SYTL4, MAPRE2, TTLL4, SLC13A3, MYCBP2, DMAC2L, TTC8, WDPCP, CFAP418, EMILIN1, ABCA13, CLGN, PLK2, CEP120, DPCD, NOG, CDK5RAP3, RAP1GAP2, HSP90B1, CEP170, QRSL1, TREX2, GPX4, BLTP3A, AK7, CCDC146, CNTLN, CUL1, IFT43, CASP3, CENPH, TBCEL, UBQLN4, CFAP74, TDRKH, HYDIN, CDK11A, GRB10, LZIC, HSPD1, HSD17B4, TEX9, LNX1, EBNA1BP2, POTED, MAPK14, B9D1, CD55, LRRC20, ANAPC4, CASP8, DPYSL2, PXDN, FMO5, CEMIP, MED29, ENTR1, ENKD1, CIMAP1A, TBC1D7, CALM3, SLMAP, SPTBN5, MITD1, BMX, NEK4, OTUD5, USF3, MYH15, ECHS1, LATS1, SETD3, CFAP299, RPS7, INCENP, PAM, HNF4G, STOML3, DNAJC8, P4HB, BICDL1, PARP1, CKAP2, GET1, TTBK2, MTRFR, TSPAN8, CUEDC1, KIF13A, GPSM2, IFT88, TCTN3, INTU, TMEM138, SMAD4, CRB3, EXOC3, PGD, IL1RN, DNAH2, BRCA2, ZNF280D, PTPRQ, NDRG1, EYA4, CCDC39, CCDC68, UXT, WDR1, TXNDC9, CCDC57, GOLGA2, RITA1, SNAP25, DYNLL2, RUVBL1, FRMD8, TNPO1, TMEM63C, THAP7, WASF1, NDUFS1, CHD6, CEP85, NPM1, DZIP1L, MORN3, ACTR1A, OLA1, PGLS, CNOT3, PRKD3, RAB8A, ENGASE, CHST15, CROCC, HMMR, ABCG2, AKT1, SLC6A4, SPATA4, IFT56, CEP97, SAXO6, DNAI7, PCDH15, DNAI2, MDM2, KIF24, OFD1, RAB1B, PCNT, TSPYL6, SUSD2, CD36, ASPM, PKD2L1, IFT70A, PSMC1, ARL3, MYCBP, CEP72, SPICE1, RPGRIP1L, ESRP2, CFAP47, SYNE1, SOCS1, ANLN, RBM39, GIT1, MKS1, RPIA, UBC, SHD, PPP2R3C, PPY, ADH5, FAHD1, SERPINA2, ACADSB, PPP1R11, CAPZB, CFAP44, MBD1, ZDHHC24, KIF19, PDHB, BLOC1S6, VAPB, ARHGAP40, DYNLT2B, IFT52, MAPK15, IFT27, PAFAH1B1, HSPA9, CCDC15, IFT140, RAPH1, KIF11, RAB17, FRMD4B, CFAP96, PLEKHS1, SOS1, DCAF13, FRMD5, TWSG1, C2CD3, LRRK1, PXK, CFAP77, RAB11FIP4, TSSK1B, EFCAB10, SEPTIN7, RACK1, NIN, TNIP1, TUBD1, ALCAM, RSPH3, HDAC1, TACC2, USP19, IPPK, DNAAF5, PTK2B, CCDC34, ASAP1, TULP1, IQUB, FTCD, CCNE2, CLDND1, CEP55, DNAI4, SLC31A1, WDR19, HACD3, GP1BA, ZNF76, RASSF1, CNGA2, DPH2, DNAH9, DPYS, TRANK1, STK32A, CFAP119, CEP250, ARHGEF10, VCL, POTEH, KIF17, CFAP206, PDZD7, CFAP20, PRKCQ, ANKRD26, RANBP1, TOP6BL, CCSER2, VPS37A, CEP152, PHYHD1, RRP12, PSMA1, PRC1, CLRN1, PSKH1, POLR3H, CCT4, NIT2, MDH1, CEP350, CETN1, ZNF274, USP14, C9orf40, PPP1R2, TUBA1C, NDRG2, TUBGCP3, SH2D5, PORCN, HAP1, LMAN1, MYO15A, B9D2, TUBB3, DNAAF3, EVC, HBEGF, PAK1, TEKT4, TCL1A, TXNL1, TMX2, CFAP126, CHD5, IFT81, SCYL1, ARL2, SEC63, MLEC, PDIA3, XPNPEP3, NME7, DCTN3, DYNC1LI2, MIB1, LRRC34, PIGK, SKP1, MPLKIP, PIM1, RABL6, PRDM15, STIL, POTEM, CSNK2A2, ANAPC11, SNX10, KPNB1, MLF1, PROCR, DRC2, RPL27, EIF2S1, GOLGA3, DNAAF1, CYB5B, TOP2A, ZRANB3, STAT3, SDCCAG8, TBC1D30, CLASP1, OCRL, MASTL, DMGDH, FAM110B, PYCR3, PPP1R12A, ARL13B, NCAN, CDK11B, GPR161, PPIL6, SLC2A13, HIPK1, TEKT1, SAV1, IFT46, SPAG6, FAM81B, PRKAR2A, TULP3, STK3, DNAH10, FA2H, PKD1L1, HSP90AA1, USP25, SBDS, MAPT, PRKD2, ERICH5, POTEE, PPAN, BRMS1, KPNA6, CUL2, EFHB, CCDC14, APC, NAGLU, DYNLRB1
